Paper: PMC3637394
Gene lists read by software from the paper's tables and supplementary files (Rummagene). Names were converted to human gene symbols, whatever the organism studied; row order is not kept.

Column: 1476-9255-10-18.nxml--Key_factor_genes_3_listed
Caption: A graphical network was built of all transcription factors/regulators present in gene-lists of both **2**  Percent inhibition or stimulation of Salmonella-induced IL8 and NFKBIA mRNA expressionFOSIsoflavonesIL1BFlavonolsEGR1IndolesETS2DiarylheptanoidsPPARGBile Acids and SaltsHSD11B2LignansNFKBIAPlant GumsJUNBSelenium CompoundsPITX2
Genes (9): JUNB EGR1 PPARG ETS2 FOS PITX2 IL1B NFKBIA HSD11B2

Column: 1476-9255-10-18-S1.xls-8h_Salmonella_vs_mock-Unnamed_2
Caption: substrates/products linked to these proteins, were established using the (protein)-protein-chemical interaction web tool STITCH2 [**1**]  Additional file 1: Table S1Title of data: Differential expressed probes of microarray experiments / STITCH associations. Description of data: Interactive table of ratios of differential expressed probes (Sheet of 8 hours isogenic, and sheet of 2 and 4 hours inter-animal comparisons)/Table with type and confidence scores of associations between genes/proteins and chemicals of STITCH analysis  Click here for file
Genes (320): AVPI1 FN1 SLC1A5 NPM3 TUT1 EXOC3 KLF10 VSTM2B CYP2C8 MAP4K4 GJA1 S100A2 CYP2C9 ELN UNG ITGA5 DBP GUCA2A SEC23B HP HK1 MYRFL CHN1 ACY1 HSD11B2 NR4A1 NFKBIZ IGH SOD2 GEMIN5 IL1B NIBAN1 GNG2 HIGD1A IFNAR2 NIPSNAP1 F3 PDPN CTSL CAV1 MICALL2 HSPA1B RGS1 IPO4 PLAUR LCP1 ID1 PGS1 BTG2 HYOU1 S100A9 SDS IRF1 ACSL4 TPM1 IL1RN APOC3 SSH1 ABCC2 MPND NABP1 ZNF277 MMP1 APOB CSF1 ANXA5 TCEA2 ERRFI1 OAS2 AP1S3 SPP1 PLA2G7 BRI3 SLC26A6 LITAF DUSP10 AMIGO3 AQP1 SEPHS2 MYD88 GFPT2 CAT NSDHL ZDHHC7 LYZ PLPP1 IER5 REG3A GBP2 THNSL2 SLC25A4 ACP6 FUCA1 CXCL2 CCNL1 SLC7A8 XPNPEP2 TAP2 CKAP4 NOS2 EGR1 SLC5A1 ABO DHRS3 TLNRD1 HSPA5 ITGA2 PRR15 LAPTM4B NFIL3 STON2 SLC6A16 BDH2 RETREG1 SFN AQP8 LRRC28 DDX5 CPT1C PRKAR1A MRPL24 PEPD TGIF2LX JUNB ANXA1 PDZK1 TMEM50B CYP24A1 PAK1 IVNS1ABP OTC TGM3 SLC7A7 ACSL1 CYCS PFN1 TIMP1 STAT3 HNRNPDL GPD2 MPV17L2 IFITM3 SLC39A4 TRPM4 MMP3 YPEL2 EHBP1 ISG15 PLPP3 PINX1 ZNFX1 FAAH SULT1A3 GFPT1 SFXN1 DYNLL1 FBP1 KYAT1 SLC9A6 CLDN15 PTPN1 GRB7 TENM1 TNFRSF12A GBP1 POLR3D SERPINE1 LRRC59 PKN3 HERC6 PBLD HS3ST1 EHF BACE1 CXCL5 SEMA6A RHBDD1 RNF213 NOP16 PLAU CES3 DAO NPTN PDZK1IP1 DDX3X ABHD4 RPIA S100A12 PLEKHG3 ARRDC4 SLC51A NUCB2 EPB41L1 OSGEP GOT1 STARD5 KIAA1191 HSPA1A PNKD SLC5A11 CXCL8 AMY2A KHK SLC2A6 E2F3 ARPC5L ALOX5 DPEP1 PLA2G12B DRAM1 MPP1 SLC5A4 MSN APOA4 TSC22D3 SLC30A1 CELSR1 COQ6 LIMK2 MAP2K3 DMBT1 HSD17B8 FUNDC1 HSPA13 DPYD PDK4 CTSC MYLK ACTG2 CCN1 UPP2 PLAT VNN1 EVA1A SLC31A1 PDCD4 EFNA1 NFKBIA INSR ZNF395 HEXIM2 PPARGC1A SMPDL3B CDIP1 IL2RG FAHD2A PCBD1 WARS1 TSPAN1 G6PC1 HK3 IRF8 CS THBS1 SOX9 MX1 CCL2 AHCYL2 BRPF3 MAOA EMILIN2 TEX2 MARCKS ICAM1 CISH TIMP3 SGPL1 FBN1 SNX10 MT1E ACAD11 RGS2 SLC5A6 SLC46A1 SOCS1 TGM2 XPNPEP1 ENC1 MXI1 CD69 AREG SMPD1 ABCB10 PEA15 TFF2 ADM SRSF3 TSKU PMAIP1 STRN3 PRLR SERPINB1 CYP2J2 CD53 DEGS2 RAB22A DES HMOX2 MTARC2 IL18BP PSMD7 GADD45A LDLR FOS S100A11 GCNT3 RIGI RAB24 RND1 CEBPB IRF2BP2 LPAR6 FAXDC2 CEBPD PHLDA2 LEAP2 TMEM61 CEP76 HSD17B6 FMNL2

Column: 1476-9255-10-18-S1.xls-2_and_4h_inter-animal-Unnamed_2
Genes (305): ACTG2 PLEKHG3 CD53 CEBPB NCK1 RRAGC WDR77 TNFRSF21 DDX56 TALDO1 ACSL3 CSTA PHLDA2 PLAU XBP1 SNAPC2 CXCL16 TUFT1 DECR2 OVCA2 RRM1 E2F3 FABP6 LIN37 NEK4 FN1 IL2RG CDKN1A UBALD2 ATP2B1 RBM26 LAMA3 HERPUD1 STK40 S100A2 MEX3C BASP1 CDR2 SCARB1 CPQ CITED2 PSME3IP1 ZCCHC9 MGP ARHGDIA NR4A1 CEBPD F3 HMGCS1 ACOX1 GSTA1 CCN1 S100A11 NUDT22 ZFP36 CDKN3 RIDA C4B APOD F2RL1 FOS CCK FAHD2B HK3 SDS ALAS1 SFN DIPK1B SPRED2 SFTPD TRMT112 POSTN SELL SOCS3 TPM4 ELOVL6 CBR1 SERPINE1 TENT4B PER1 ACSL4 HSD17B6 SNRPD1 HLA-DMA KLRK1 KIAA1671 CLDN15 RFTN2 ITGA5 HUS1 PGS1 CLU CXCL8 BDH2 GCNT3 WDR88 NDUFB11 TEX2 ARF4 EMILIN2 RND1 CAMK2G OCLN TAP2 PLAC8 STRN3 GRB7 SLC12A2 MRPL34 VNN1 LPP ACAD11 CPT1C SLCO2A1 CD3G GBP2 IFI6 TRD CISH OAS2 SERBP1 PITX2 OCIAD1 TAF9 REG3A TFF2 CXCL2 SOX9 SRSF1 ABCG2 SDCBP PLAUR STX12 MYLK UPP1 RBX1 ADM CYP2C18 CYP2C9 SNX10 CHI3L1 MIA2 NDRG1 DDIT4 PRKAR1A PDK4 MX1 B4GALT1 DLG3 S100A12 CORO1A AKT1S1 CCL2 BCAR3 TSC22D3 NFKBIZ CD3E RPL28 TSPAN1 DPM1 NRG1 CXCL6 IFITM3 TXNRD1 AQP8 RHOD JUNB TIMP1 GRAMD2B C9 PLEKHF1 IFRD1 GOT2 TICAM1 IFNAR2 NCF1 MRPL10 RPL38 CIPC CSRP2 SULT1A1 LAPTM5 SPARC DPEP1 PARP9 SAFB2 TPM1 S100A9 COL6A1 GPX1 PEX5 UNC93A SCNN1A AREG RGS2 RNF13 DMBT1 IRF3 TUBA1C HNRNPD BPI RAD23B SLC26A6 SDC4 BTG2 SMPDL3B NR1D2 RPS3A EGLN3 ERRFI1 TNFRSF10B DNAJA1 NFKB2 GADD45A MAN1A1 SEPHS2 SOD2 SIK3 NPTN ANXA1 CAT WARS1 TBCC TUBB PPP1R12A PPARG CYP24A1 PPP1R15A TIFA PPP2R5A MT1E PPA1 ANGPT2 DMTF1 IL4R TIMP3 ZSCAN22 SGPL1 MYL9 EGR1 INPP1 ELF3 EPHX1 ARRDC4 LDHB NIPSNAP1 HBB YARS1 IHH NFKBIA CLN5 HK1 MMP3 SIRAL1 DES ACTL7B NCOA7 PLA2G12B LNX1 PTPRR PDZK1IP1 TNIP1 PEBP1 IRF2BP2 CUL3 PCNA SUB1 TGM3 ZFAND5 EIF5 GSTM3 BIN3 TRPV6 IGLL1 RGS1 MMP1 ENC1 ACADM TAGLN LCP1 SELENOW RAVER2 IL1B C1QA PIGL PRAG1 FABP5 PMAIP1 ACO1 THBS1 TXN MAOA TFRC NFIL3 YWHAZ ADCY4 DUSP10 PTGES TARS1 CXCR4 MAP2K1 DPCD PEA15 NDRG2 HIGD1A

Column: 1476-9255-10-18-S1.xls-STITCH-interactions-Unnamed_1
Genes (9): EGR1 IL1B CCN1 PLAUR FOS MMP1 TFF2 NR4A1 TNFRSF12A
